Source: Rummagene, which extracts columns of genes from supplementary tables. Genes are given as human symbols even where the study used another organism, and not in the table's order.

Genes (30): DPYSL3, CALD1, IRS1, CEP170, BASP1, CDCA7, PRSS23, CC2D2A, AKT3, GALNT10, TGFBR2, GRB10, FLRT2, NECTIN3, CCDC88A, ZNF618, PEAK1, ANKRD1, MYADM, CFH, TOX, AKR1C2, WASF3, STMN3, EEF1A2, FAT4, PCDH7, PDE1C, CAMK4, NOS1
Column: 41418_2024_1304_MOESM2_ESM.pdf-0-ENSG00000115414; 41418_2024_1304_MOESM2_ESM.pdf-0-FN1

Genes (28): MACC1, KLK5, PTGES, SERPINB13, SAT1, ALPP, SERPINE2, GLB1L2, SLC27A2, NEFL, DAPK1, SERPINB2, MYO5C, DBN1, CELSR2, FMR1, TSPAN1, HSPG2, AMOT, SERPINB7, NETO2, IL1RN, S100A14, CCL2, PCSK9, MYH14, CXCL16, ASS1
Column: 41418_2024_1304_MOESM2_ESM.pdf-1-ENSG00000181104; 41418_2024_1304_MOESM2_ESM.pdf-1-F2R

Genes (10): CCL7, CCL25, IL10, XCL1, CCL4, IL13, RELA, IL5, VEGFD, IL1A
Column: 41418_2024_1304_MOESM3_ESM.pdf-1-Gene

Paper: PMC11303697
